Source: Rummagene, which extracts columns of genes from supplementary tables. Genes are given as human symbols even where the study used another organism, and not in the table's order.

Genes (306): A2M ABL1 ADCY5 AGPAT2 AGTR1 AIFM1 AKT1 APEX1 APOC3 APOE APP APTX AR ARHGAP1 ATF2 ATM ATP5PO ATR BAK1 BAX BCL2 BDNF BLM BMAL1 BMI1 BRCA1 BRCA2 BSCL2 BUB1B BUB3 C1QA CACNA1A CAT CCN2 CCNA2 CDC42 CDK1 CDK7 CDKN1A CDKN2A CDKN2B CEBPA CEBPB CETP CHEK2 CISD2 CLOCK CLU CNR1 COQ7 CREB1 CREBBP CSNK1E CTF1 CTNNB1 DBN1 DDIT3 DGAT1 DLL3 E2F1 EEF1A1 EEF1E1 EEF2 EFEMP1 EGF EGFR EGR1 EIF5A2 ELN EMD EP300 EPOR EPS8 ERBB2 ERCC1 ERCC2 ERCC3 ERCC4 ERCC5 ERCC6 ERCC8 ESR1 FAS FEN1 FGF21 FGF23 FGFR1 FLT1 FOS FOXM1 FOXO1 FOXO3 FOXO4 GCLC GCLM GDF11 GH1 GHR GHRH GHRHR GPX1 GPX4 GRB2 GRN GSK3A GSK3B GSR GSS GSTA4 GSTP1 GTF2H2 H2AX HBP1 HDAC1 HDAC2 HDAC3 HELLS HESX1 HIC1 HIF1A HMGB1 HMGB2 HOXB7 HOXC4 HRAS HSF1 HSP90AA1 HSPA1A HSPA1B HSPA8 HSPA9 HSPD1 HTRA2 HTT IFNB1 IGF1 IGF1R IGF2 IGFBP2 IGFBP3 IKBKB IL2 IL2RG IL6 IL7 IL7R INS INSR IRS1 IRS2 JAK2 JUN JUND KCNA3 KL LEP LEPR LMNA LMNB1 LRP2 MAP3K5 MAPK14 MAPK3 MAPK8 MAPK9 MAPT MAX MDM2 MED1 MIF MLH1 MSRA MT-CO1 MT1E MTOR MXD1 MXI1 MYC NBN NCOR1 NCOR2 NFE2L1 NFE2L2 NFKB1 NFKB2 NFKBIA NGF NGFR NOG NR3C1 NRG1 NUDT1 PAPPA PARP1 PCK1 PCMT1 PCNA PDGFB PDGFRA PDGFRB PDPK1 PEX5 PIK3CA PIK3CB PIK3R1 PIN1 PLAU PLCG2 PMCH PML POLA1 POLB POLD1 POLG PON1 POU1F1 PPARA PPARG PPARGC1A PPM1D PPP1CA PRDX1 PRKCA PRKCD PRKDC PROP1 PSEN1 PTEN PTGS2 PTK2 PTK2B PTPN1 PTPN11 PYCR1 RAD51 RAD52 RAE1 RB1 RECQL4 RELA RET RGN RICTOR RPA1 S100B SDHC SERPINE1 SHC1 SIN3A SIRT1 SIRT3 SIRT6 SIRT7 SLC13A1 SNCG SOCS2 SOD1 SOD2 SP1 SPRTN SQSTM1 SST SSTR3 STAT3 STAT5A STAT5B STK11 STUB1 SUMO1 SUN1 TAF1 TBP TCF3 TERF1 TERF2 TERT TFAP2A TFDP1 TGFB1 TNF TOP1 TOP2A TOP2B TOP3B TP53 TP53BP1 TP63 TP73 TPP2 TRAP1 TRPV1 TXN UBB UBE2I UCHL1 UCP1 UCP2 UCP3 VCP VEGFA WRN XPA XRCC5 XRCC6 YWHAZ ZMPSTE24
Column: 6245160.f1.docx-0-Symbol
Caption: Supplementary Table 1: the list of 307 ARGs downloaded from the Human Aging Genomic Resources 3  Click here for additional data file

Paper: PMC10643040
